Source: Rummagene, which extracts columns of genes from supplementary tables. Genes are given as human symbols even where the study used another organism, and not in the table's order.

Genes (12): IL6, HSPG2, APP, A2M, CLU, CST3, MAPT, CTSD, SERPINA3, CTSB, APOE, APCS
Column: molecules-30-01736.nxml-Table_1-Gene_Name

Paper: PMC12029215
